Paper: PMC10920062
Source: Rummagene, which extracts columns of genes from supplementary tables. Genes are given as human symbols even where the study used another organism, and not in the table's order.

Column: bsr-44-bsr20231827.nxml-Table_1-Septin_protein_s
Genes (8): SEPTIN1, SEPTIN11, SEPTIN4, SEPTIN5, SEPTIN6, SEPTIN7, SEPTIN8, SEPTIN9
